Paper: PMC3251870
Source: Rummagene, which extracts columns of genes from supplementary tables. Genes are given as human symbols even where the study used another organism, and not in the table's order.

Column: bjc2011532x1.xls-genes_upregulated_in_H1993-Symbol
Caption: Click here for additional data file
Genes (616): ABCA1, ABCA5, ABCB10, ABCD3, ABCG2, ABLIM3, ACADSB, ACOX1, ACSL1, ADA, ADAM19, ADAP1, ADD1, ADGRF1, ADGRG1, ADM, ADRM1, AGL, AGPAT2, AGR2, AGR3, AHCTF1, AHNAK, AIFM1, AK1, ALDH16A1, ALDH1A3, ALPP, AMIGO2, AMMECR1, AMOTL2, ANKRD11, ANKRD17, ANKRD22, ANTXR2, ANXA1, ANXA10, ANXA8L1, AP1M2, APBA2, ARF1, ARFGAP1, ARHGAP29, ARHGAP45, ARHGDIB, ARL14, ARMC10, ATF3, ATG12, ATG4B, ATP11B, ATP2B4, ATP8A1, B3GNT5, B4GALT4, BAG1, BAIAP2L1, BASP1, BCAP29, BCAR3, BCL10, BHLHE41, BMPR1A, BPGM, BSPRY, BTNL9, BUD13, C18orf54, C19orf25, C1GALT1, C1orf116, CA10, CABLES1, CADM1, CALB2, CAMK2G, CAPN2, CARD19, CASP4, CAV1, CAV2, CCDC34, CCN1, CCND1, CCNG2, CD163L1, CD24, CD9, CD99, CDC14B, CDC34, CDC42EP1, CDC42EP3, CDC50B, CDC73, CDH1, CDH3, CDK6, CDS1, CDYL, CEACAM1, CEACAM5, CHAF1A, CHFR, CHML, CHMP2B, CHST15, CHUK, CLCC1, CLDN1, CLDN7, CLPTM1, CNTN1, COBLL1, COL12A1, COL5A2, COL9A3, COTL1, COXFA4L3, CPAP, CPE, CRABP2, CREBL2, CRISPLD2, CRYBG2, CSAD, CSGALNACT1, CSRP1, CSTPP1, CTC1, CTNND1, CYRIA, CYTH3, DAPP1, DCK, DDAH1, DDB2, DDR1, DDX10, DDX11, DDX47, DEPTOR, DERA, DGKA, DGKQ, DHRS9, DIAPH2, DIDO1, DKK1, DOCK5, DPP3, DSC2, DSCAM, DSG2, DSP, DUSP14, DUSP16, DUSP22, ECE1, EFEMP1, EFNB2, ELAVL2, ELOB, ELOVL7, EML2, EMP1, ENC1, EPAS1, EPB41, EPB41L5, EPHA2, EPHA4, EPN3, EPS8, EPS8L1, ERBIN, ERGIC2, ESRP1, ESRP2, ETFDH, EVI5, EXOC8, F2RL1, F3, FA2H, FABP4, FAM111A, FAM193A, FBN2, FBP1, FBXL17, FCRLB, FGD3, FGD4, FHL2, FHOD3, FIRRM, FLAD1, FN1, FNBP1L, FOXA1, FOXQ1, FPGS, FPGT, FRMD3, FUT1, FXYD3, FYN, GADD45GIP1, GALNT10, GALNT3, GAS6, GATA3, GDPD3, GDPD5, GJB3, GLCCI1, GLI3, GLRX2, GNPDA2, GOSR2, GPC4, GPN2, GPR160, GPR87, GPRC5A, GPSM2, GPT2, GRHL2, GRPEL1, GTF2B, GYG2, H1-2, H2AC13, H2AC16, H2AC18, H2AJ, HAS3, HBEGF, HDLBP, HERC4, HES4, HEXIM1, HIC2, HMGB3, HOMER3, HOOK1, HOXA1, HOXA5, HOXC13, HP, HPDL, HPGD, HS6ST2, HYAL4, ICAM3, IDS, IER5, IFT54, IL13RA2, IL17D, IL18, IL1R2, IL20RA, ILKAP, ING3, INHBB, IRS2, IRX3, ISL1, ITGA2, ITGB4, ITGB6, ITSN1, JADE3, JAK1, JPT2, JUP, KCNH2, KCNN4, KCTD1, KDELR2, KDM2A, KDM4B, KHDC1, KIF13B, KIF20B, KIFC3, KLHDC4, KLHL5, KLK6, KRT17, KRT7, LAD1, LAMA3, LAMA4, LAMC2, LARP4B, LEFTY2, LEMD3, LGALS9, LIFR, LIMA1, LIPG, LLGL2, LMO7, LONRF3, LOXL1, LRATD1, LRATD2, LRRC8B, LXN, MACROH2A1, MAN2B1, MAP2K6, MAP7, MAPK8, MB, MBD1, MBP, MCU, MCUR1, MDM4, MED19, MED31, MEF2D, MET, METRNL, MICU1, MIGA1, MITF, MLF1, MLPH, MPC1, MPHOSPH8, MPP7, MPPE1, MRPL1, MRPL4, MTCH2, MTF2, MTFR2, MTMR6, MUC1, MYLIP, MYLK, MYO10, MYO18A, MYO1B, MYO5A, MYO5B, MYO5C, MYOF, NACC1, NAGA, NAMPT, NAPEPLD, NCF1, NCOA1, NCOA3, NDRG3, NDUFAF1, NEDD1, NEDD4, NEK7, NET1, NFE2L3, NFS1, NHS, NHSL1, NHSL3, NIPAL1, NIPAL3, NIPBL, NKRF, NME5, NR1H2, NR1H3, NRG1, NSD2, NSDHL, NTN4, NUP58, NUP98, NVL, OSBP2, OTUD1, OVOL1, P3H2, PAG1, PALM2AKAP2, PAPSS2, PAQR3, PAXIP1, PCGF3, PCGF5, PCM1, PCSK5, PDE4D, PDPK1, PDS5B, PEX16, PGCKA1, PGM2, PHLDA1, PHLDB2, PICALM, PIK3C2B, PKIB, PKN2, PKP2, PLAC8, PLCE1, PLEKHM1, PLLP, PLPPR2, PLXNA2, PNPLA8, POLR2D, POLR3H, POP1, PPAN, PPARG, PPCDC, PPM1H, PPP1R3D, PPP1R7, PPP1R9A, PPP2R3A, PRKAR2B, PRKCH, PRKD3, PROM2, PROSER2, PRR15L, PRRG1, PRRG4, PRSS1, PRSS23, PRSS3, PSD3, PSG9, PSMC2, PTGER4, PTGES, PTGR3, PXYLP1, R3HDM4, RAB11FIP4, RAB17, RAB22A, RAB25, RAB27B, RAB3GAP1, RAB6A, RABGGTB, RAD23A, RAPGEF5, RASA1, RASEF, RASSF8, RB1, RBM34, REEP3, REEP6, RGS20, RHOBTB2, RHOD, RMC1, RND3, ROR1, RPL37, RPS2, RPS21, RPS28, RPS6KA2, RSRC1, S100A14, S100A5, S100P, S1PR3, SAMD9, SAT1, SCAMP1, SCIN, SCNN1A, SDC4, SEC31A, SEMA3A, SEMA3C, SERPINB5, SFI1, SFXN3, SGF29, SH3BP2, SH3RF1, SH3YL1, SKAP2, SLBP, SLC16A4, SLC25A14, SLC27A4, SLC29A3, SLC30A7, SLC35A3, SLC39A8, SLC44A4, SLITRK6, SMAD2, SNAI2, SP110, SPART, SPATA13, SPC24, SPINK5, SPOCD1, SPRR1A, SPRR1B, SPRR3, SRCAP, SRPK2, SSPN, SSTR1, STAM, STEAP1, SUCLA2, SULT2B1, SYCP2, SYK, SYNM, TACSTD2, TAF5, TAF5L, TBL1X, TCEAL1, TCF25, TES, TFAP2C, TFCP2L1, TFF1, TGFBR3, THOC2, THRB, TIMP2, TIMP3, TIPARP, TLCD4, TLE2, TLNRD1, TMC4, TMEM129, TMEM154, TMEM167B, TMEM45B, TMTC1, TNFAIP3, TNFAIP8, TNFRSF18, TNFRSF1B, TNFRSF21, TNFSF15, TNFSF9, TNIP2, TNPO2, TOP1, TOX2, TPM2, TPRG1L, TRADD, TRAF3IP2, TRAPPC12, TRIB1, TRIM2, TRIM29, TRIM31, TRIM34, TRPS1, TSC2, TSKU, TSPAN1, TSPAN12, TSPAN15, TTC39A, TUFT1, TXLNG, UBE2D1, UBE2F, UBE2O, UBE2Q1, UGCG, UQCR10, USP31, UTP15, VAMP4, VAV3, VGLL3, VPS37C, VPS8, VSIR, WASF3, WASL, WBP11, WDR37, WIPI2, WNT9A, YOD1, ZDHHC20, ZDHHC5, ZGPAT, ZNF165, ZNF3, ZNF365, ZNF488, ZNRF1, ZSCAN25, ZSWIM6

Column: bjc2011532x1.xls-genes_upregulated_in_H2073-Symbol
Caption: Click here for additional data file
Genes (527): ABCB1, ABCC2, ABCC6, ABHD14A, ACKR3, ACOT2, ACSL5, ACTN1, ACVR1, ADARB1, ADCY3, ADGRL2, ADGRV1, ADIRF, ADSS1, AFF3, AGT, AGTRAP, AHI1, AKAP12, AKR1B10, AKR1C2, AKR1C3, ALDH2, ALDOC, ALG13, ALG9, ANAPC1, ANTXR1, ANXA3, ANXA6, AP4S1, APOBEC3F, AQP3, AREG, ARF3, ARHGEF2, ARMCX2, ARMCX6, ARSJ, ARSK, ASPHD1, ASS1, ATAD2, ATP6V1C2, ATP8B2, ATP8B3, AVIL, AXL, B9D1, BACE1, BACE2, BAX, BCKDHB, BCL11A, BCL2L11, BCL7C, BEX2, BEX4, BEX5, BMERB1, BMP2, BMPR2, BNIP3, BTBD16, BTBD3, C12orf56, C2CD2, C3, CA12, CA13, CA2, CA9, CACNB2, CALD1, CALM3, CAND2, CAP2, CARD14, CASP9, CAVIN1, CAVIN3, CCDC50, CCDC68, CCDC85B, CCDC88A, CCN2, CD40, CD44, CD55, CDH11, CDH17, CDKN2A, CDKN2C, CEMIP2, CEP41, CERCAM, CFI, CGA, CHPT1, CHST10, CHST3, CIART, CIPC, CLDN10, CLDN2, CLGN, CLIC3, CLIP4, CMTM8, CNOT9, CNTNAP3, COBL, COCH, COL27A1, COL4A1, CP, CPM, CPVL, CRYZ, CST4, CTHRC1, CTSZ, CXCL1, CXCL2, CXCR4, CYBA, CYP24A1, CYP2S1, CYP4F3, DCP1B, DDC, DEAF1, DIXDC1, DKK3, DNAJC10, DNER, DNM1, DOK4, DPP6, DRC11, DSEL, ECHDC1, EDIL3, EGFR, EMC1, EMP3, ENO3, ENTPD5, EPB41L2, EPDR1, EPS8L3, ERBB3, ESYT1, ETNPPL, ETS2, ETV1, EVA1C, EXOSC6, FAM171A1, FARP1, FERMT1, FES, FKBP10, FKBP7, FLRT3, FNDC3B, FOS, FOXG1, FOXN3, FOXO1, FRMD8, FSCN1, FST, FTL, FUOM, FUT8, FZD7, GALM, GALNT12, GALNT14, GAMT, GBA1, GCNT3, GDAP1, GGT1, GIGYF2, GJA1, GLB1L, GLRX, GLYCTK, GMDS, GNAI1, GNAI2, GNB5, GNG11, GOLIM4, GPC6, GPR183, GPR37, GPRASP2, GPX2, GRB10, GRTP1, GSDME, GSPT2, GSTA4, GSTM3, GSTO1, GSTO2, GSTP1, GSTZ1, H4C11, HAGHL, HCFC1R1, HGD, HIP1, HIPK2, HOXC6, HOXD9, HPSE, HSD17B11, HSPA13, HSPB1, HTRA1, HYAL1, ICAM2, ID1, ID2, ID4, IFI27L1, IFI6, IFITM2, IFITM3, IGFBP1, IGFBP3, IGFBP6, IGFBP7, IGSF3, ING1, INPP1, INSIG1, INTS4, IP6K2, IRF9, ISYNA1, ITGB8, ITPR1, ITPRIP, JAG1, JAK3, KCTD15, KDELR3, KIDINS220, KIF26A, KLHL29, KRT17, LAMA1, LCN2, LETMD1, LIX1L, LMAN1, LRMDA, LRP11, LRRC40, LRRN3, LSP1, LTBP4, LYNX1, LYSMD2, MAGED1, MAGED4, MAGEH1, MAMLD1, MAOB, MAP3K7, MCAM, MCF2L, MCTP2, MEIS2, MGMT, MLH3, MMP1, MNX1, MRC2, MSLN, MSN, MSRB3, MT1G, MTCL1, MTURN, MTUS1, MUC13, MUC2, MXI1, MYBL1, MYO1G, MYRF, NAGA, NDRG1, NEB, NECAB3, NEFL, NFIA, NFIB, NFKBIZ, NHERF1, NNMT, NOSTRIN, NOTCH2, NPC2, NPTX2, NPW, NR2F2, NR3C2, NR4A1, NR4A2, NRM, NT5E, NUDT14, OAS1, OGDHL, OGT, OLFM1, ONECUT2, OSBPL6, OSGEPL1, P3H4, P4HA2, PAH, PALS1, PAPOLA, PBX3, PCCA, PCDH9, PCDHB2, PCK2, PCOLCE2, PCP4, PCSK9, PDCD6, PDE1A, PDE3A, PDE4B, PDE4DIP, PDGFC, PDK4, PDZK1IP1, PELO, PGRMC1, PHACTR2, PHPT1, PIAS3, PITPNC1, PKIG, PLAAT3, PLCL2, PLEK2, PLOD1, PMAIP1, PMS1, POC1B, POLM, POLR1F, POLR2J2, POLR2L, PON3, POPDC3, PPFIA3, PPIL4, PPOX, PPP1R1C, PRCP, PRKAB1, PROCR, PROS1, PRSS21, PRTFDC1, PTGS1, PTPRG, RAB13, RAB20, RAB31, RAB34, RAC2, RAET1E, RAP2A, RARRES1, RASD1, RCN1, RCN3, RDH11, RECQL, REEP1, RELN, RFXANK, RGCC, RHBDD2, RHOQ, RIMKLB, RNASE1, RNASE4, RNF213, RNPS1, RORC, RPS6KA5, RUNDC3B, S100A9, SCCPDH, SCPEP1, SCRN1, SERPINA1, SERPINE2, SERPINH1, SEZ6L2, SF3B1, SGCB, SGK1, SH2B3, SH3BGRL, SIK2, SIL1, SIRAL2, SIRPA, SLC16A5, SLC17A9, SLC18B1, SLC1A2, SLC2A10, SLC35B4, SLC35C1, SLC35G2, SLC41A3, SLC4A4, SLCO4A1, SLITRK4, SLPI, SMAD6, SMAD7, SNN, SORD, SPINK1, SPRED1, SPTBN1, SRC, SRI, ST3GAL1, STAT6, STC1, STOM, STXBP6, SUGP2, SULF2, SUSD2, SYNE3, SYT12, TANK, TAPBP, TAPBPL, TBC1D1, TCEAL8, TCF7, TCN1, TCN2, TENT5A, TEP1, TESC, TFDP1, TFPI, TFPT, TGFB1I1, TGM2, TINF2, TM4SF1, TM4SF4, TMCC1, TMEM140, TMEM9, TMT1B, TNFRSF10C, TNFRSF11B, TNFSF13, TNNI3, TOMM40, TP53I3, TPD52L1, TPM3, TRA2A, TRIP6, TRMT11, TSPAN4, TTC39C, TTC7B, TTLL6, TTYH3, TUB, TUBB6, TUSC3, TWSG1, TYW3, UBXN10, UCHL1, UCP2, UGT1A9, UGT2B28, ULBP2, UNC13A, USH1C, USP37, USP6NL, UTRN, UTS2B, VAMP5, VCAN, VIM, VTN, WDR25, WDR54, WLS, ZCCHC2, ZDHHC12, ZDHHC2, ZMYM6, ZNF512, ZNF618, ZNF655, ZNRF3
